Paper: PMC13651825
Gene lists read by software from the paper's tables and supplementary files (Rummagene). Names were converted to human gene symbols, whatever the organism studied; row order is not kept.

Column: mmc1.pdf-7-C4
Genes (12): MAB21L3, USE1, C5, C9, CENPX, UBA7, SUPT20H, C7, ACKR2, C6, DIO2, C12orf57
